Paper: PMC10183626
Source: Rummagene, which extracts columns of genes from supplementary tables. Genes are given as human symbols even where the study used another organism, and not in the table's order.

Column: main.pdf-3-Gene_name; main.nxml--Gene_name
Caption: in the middle school student group compared to the miner group (Fig. 4 , **Table 5**)  Relative gene expression compared between negative, student, and miner groupsStudent(n = 69)IL4APOBEC3GIL1βISG15PD1IDO1MX1IL6FADDIL15miR-155miR-130a
Genes (10): ACE2 CXCL11 CXCL9 IFNA1 IFNA2 IL12B IL13 IL2 TLR7 TLR8

Column: main.pdf-3-Gene_name_1; main.pdf-4-Gene_name; main.nxml--Unnamed_4
Genes (8): APOBEC3G FADD IDO1 IL15 IL4 IL6 ISG15 MX1
